Paper: PMC10700526
Source: Rummagene, which extracts columns of genes from supplementary tables. Genes are given as human symbols even where the study used another organism, and not in the table's order.

Column: 41467_2023_42178_MOESM9_ESM.xlsx-Fig_4f-Gene
Caption: Source Data
Genes (497): MSMO1, MRPL53, COL1A2, MMP1, DNAJB9, CRLF1, COL7A1, CXCL5, NPTX1, CYGB, ATP2B1, FSTL1, CNN1, ANPEP, TNFAIP6, CSRNP1, LTBP2, ADAMTS2, SIK1, CCDC80, LIMS2, JAG1, ITGAV, NOL4L, ANKRD1, PXDN, CDKN1A, PSME4, SLC16A6, LAYN, ALDH1L2, EPHB1, TP53INP1, FOSL1, ZEB1, SAMD9L, PLEK2, KCNG1, KLF4, GJA1, FRS2, UACA, C1orf50, DPYSL3, SORBS2, JADE2, STAMBPL1, PTX3, BMPR2, NID2, TGFB1, LOC728392, MSC, MBOAT2, CXCL1, TPM1, CAVIN3, SLC4A7, IL1A, PRICKLE2, SLC37A2, FZD6, SLC43A3, LURAP1L, CDKN2C, SPECC1, DKK1, BMP1, MLXIP, THEM6, JUN, MYOCD, IQGAP3, SPOCK1, ADAM19, PRRX1, CYP1B1, DTWD1, CD248, CXCL6, COL16A1, FYN, VCAN, OAS2, FHL3, FNIP2, ALPK2, IGFBP3, JUNB, TUFT1, PFKFB3, CA12, TUBA1A, FOXP1, IL6, LIMK2, MAP1LC3A, C3orf52, ID1, SMURF1, ANXA10, HHIP, MFAP4, DENND2B, CCL20, STARD10, XYLT1, MMD, IL4R, CRYL1, PODXL, EVI5, PSRC1, PLCB4, COXFA4L3, PID1, PARP14, SLC26A2, IFI6, PEG10, FBXO32, LUZP1, ABCC3, CTSL, SGPL1, SLC19A2, AMIGO2, LOX, IL24, RRAD, PANX1, PTN, INHBA, MAMDC2, PRKAB2, IDI1, PTPRK, IL1R1, MFAP3L, ENC1, INSYN2B, ECI2, SKIL, LAMA4, OAS1, STMN3, ACTA2, CXCL8, ANKRD50, CITED2, CSF1, NIBAN1, PBX1, C3, BHLHE40, IGF1R, COL3A1, CDKN2B, NR2F2, GALNT10, EMP1, BLOC1S2, SH3RF2, PGM2L1, ALDH1A3, DIS3L, HMGCS1, HIVEP1, ZNF281, BMP2, MYO1D, PKP1, TGFBR2, FSTL3, VGLL3, CPNE7, UCK2, IL1B, CDH11, MARCHF4, LMCD1, CXCL3, KDM5B, TNFRSF1B, RIC1, SNAI1, SERPINB7, TMEM158, TCF21, FOXN3, IL32, AEBP1, NEDD9, P4HA3, FERMT2, CEBPB, DTX3L, HPCAL1, DTNA, GPRC5A, COL13A1, UBASH3B, SERPINA9, CHST2, LIMS1, CLDN11, ADGRG1, FKBP14, MYO10, ABCA1, BPGM, PARP9, AHR, MMP2, COL4A2, CDH2, OXTR, OTUD1, ATOSB, SDC1, RPP38, RAB27B, ARHGEF40, AKR1C1, PLIN2, MGST1, PMEPA1, MAP3K7CL, TNC, STAT1, MYBL1, KITLG, PANK3, ZNF618, MDM2, TDG, TIMP3, LRRC8C, RALB, SMAD7, SAMD9, RALGPS2, GADD45B, TNFSF15, SLC46A3, FOSL2, EDN1, PDGFC, SYTL2, SIRPA, LRRC17, EIF2AK2, MLLT11, PTHLH, ISG15, PHLDB1, IFI44L, TGFB2, INSIG1, GBP1, CPA4, GRK5, C11orf68, COL1A1, FURIN, FOXS1, ADAMTS4, TAGLN, PDGFRA, TMSB15A, CCHCR1, XBP1, RFLNB, TP53I3, PTK7, SOX4, EFEMP1, SSTR1, XRCC4, ITGB3BP, PIM3, CHST11, SNAP23, COL5A1, TRIB1, RIN1, LTBP1, DHCR24, SCD, GAP43, MOXD1, ATP13A2, PLAT, BMPER, FBN1, CCDC85B, AK5, NEFL, F3, EPAS1, SH3KBP1, BCAT1, CXCL2, GLI2, DRAP1, CDK6, COL5A2, EDIL3, ACP5, BDNF, PPP1R3B, IL11, CORO2B, GABARAPL1, HMGA1, GAS6, STK38L, GATA6, ARID5A, MME, BTBD10, ZNF175, JUP, ID2, PDGFRB, MND1, FLRT2, HSBP1L1, TSPAN13, CXCL12, NEGR1, C1QTNF1, MICAL2, IFITM1, CASP4, DUSP16, E2F7, EREG, TSC22D3, IFIT3, RCL1, TSLP, ADAM12, PCDH10, CDCP1, MAP3K2, THBS1, SH3PXD2A, SUGCT, HAND2, YIPF5, PLPP3, IVNS1ABP, NEDD4L, KIF18B, SH3BP5L, NUAK1, FNDC3A, PCNX1, TBC1D7, CDC42EP4, CDCA3, CEBPD, SGK1, TES, FRMD6, CEP250, SPHK1, UCN2, IFI27, GLS, SOD2, COL11A1, CREB3L1, ZFAND5, CCN2, COL4A1, LBH, AVPI1, TGM2, PDE4DIP, IFI44, MTMR3, NUMBL, CYP4V2, PHLDA1, G0S2, MRTFA, MX1, HS3ST3A1, SLC7A5, LRP1, ADORA2B, UBE2S, IFITM3, DSP, ADM, EFHD2, SERPINB2, ST6GAL2, EMB, SAMHD1, SQLE, ADGRL4, RUNX1, APBB2, NPPB, SERPINE2, NDST1, IGFBP4, IRF9, CDC42SE1, GLIPR2, SINHCAF, CAPN5, IGFBP6, NREP, PSG5, FADS2, SPARC, C1R, PLSCR1, MEDAG, DYSF, PRSS23, NEK7, CLN8, APCDD1L, DOCK10, STAT2, CDCA7, RPS29, SOD3, WNT5B, RAC2, ZMAT3, B3GNT2, IGF2BP1, TM4SF1, TNS1, OAS3, SHC3, DPP4, RALA, ODAPH, ANGPTL2, PLXND1, STC1, SFRP1, PFKFB4, GYPC, CAV1, ESM1, CYB5A, HSPB6, ANXA6, AOX1, LRRC15, CALD1, CTHRC1, PAWR, IFIT1, CLGN, DIP2B, NEFM, TOX2, CNN3, SCG5, SMAD3, SAA1, GPAM, INPP5A, PRPS1, TMEM45A, DACT1, PTPRE, HMGCR, TCF4, BGN, RHOB, CACHD1, CTNNAL1, GDNF, LIPG, CCL2, SPSB1, NRP1, KCTD11, SLC7A2, GDF6, AKAP12, SLC29A1, TRO, STK17B, SEMA7A, MAN1A1, OGFRL1

Column: 41467_2023_42178_MOESM9_ESM.xlsx-Fig_4g-FPKM_log2FC_compared_to_Veh
Caption: Source Data
Genes (194): CXCL12, IL6, GBP1, OAS2, PLXND1, NDST1, SIRPA, GATA6, MDM2, PTHLH, LOX, DOCK10, STAT2, MFAP4, PPP1R3B, NUMBL, BGN, IFITM3, FRS2, PRICKLE2, EDIL3, ESM1, SPSB1, PARP9, NUAK1, MTMR3, TGFB1, LIMS2, OXTR, ALDH1L2, FBXO32, EMB, VCAN, COL4A2, MLXIP, CNN3, MLLT11, TDG, FLRT2, PDGFC, FOXS1, ITGAV, COL1A2, APBB2, CCL2, CCDC80, TAGLN, ISG15, TGFB2, ADAMTS4, FZD6, DPYSL3, SAMD9L, BHLHE40, APCDD1L, INHBA, CALD1, PAWR, PDGFRB, RALA, SKIL, COL5A1, XYLT1, RALB, NREP, FHL3, COL4A1, DACT1, GJA1, DUSP16, SUGCT, CTHRC1, COL3A1, FOXP1, KDM5B, SORBS2, DTX3L, TCF4, LRRC17, RRAD, IFI44L, CREB3L1, PCNX1, TPM1, COL5A2, IVNS1ABP, IL4R, CDH2, LRP1, MMP2, E2F7, SIK1, EIF2AK2, XRCC4, SH3PXD2A, SLC7A2, ODAPH, PANX1, TNS1, HHIP, FADS2, SH3KBP1, FERMT2, TRO, UBASH3B, UACA, TNC, MAP3K7CL, ZNF175, SCD, GLI2, ZNF618, SPHK1, GDNF, ADAMTS2, LRRC8C, XBP1, ANGPTL2, ATOSB, TP53I3, GLS, ANXA6, CNN1, BMP1, PSG5, SMURF1, PARP14, MAP3K2, FKBP14, FSTL1, SLC26A2, SCG5, IFI27, FBN1, MX1, HS3ST3A1, IFIT3, FURIN, MEDAG, PXDN, BCAT1, GPAM, PRRX1, AMIGO2, TSC22D3, NOL4L, ADAM12, IRF9, SEMA7A, SINHCAF, IFI44, ARHGEF40, SPECC1, MICAL2, PHLDB1, WNT5B, NEK7, IL1A, BTBD10, MSC, FRMD6, SPARC, ZEB1, ZNF281, IFIT1, IGF2BP1, AEBP1, COL1A1, ADGRL4, RPP38, UCK2, DENND2B, LIMK2, LTBP2, ACTA2, CDK6, YIPF5, COL16A1, HIVEP1, SHC3, FNDC3A, DYSF, MYOCD, CDH11, CDC42SE1, IFITM1, LTBP1, SLC4A7, MARCHF4, DIP2B, SDC1, BLOC1S2, LIMS1, ABCA1

Column: 41467_2023_42178_MOESM9_ESM.xlsx-Fig_4i-Expression_relative_to_Veh
Caption: Source Data
Genes (6): PDGFRB, ACTA2, COL1A1, COL5A2, TAGLN, LOX

Column: 41467_2023_42178_MOESM9_ESM.xlsx-Fig_4j-Gene
Caption: Source Data
Genes (578): FNDC3B, PRPS1, ABR, ERRFI1, PEAR1, CTIF, RHOG, TSC22D3, SLC39A14, HSPB8, SAMD9L, HELZ2, NFKB2, ASS1, UTRN, PSMB9, TMEM171, JPH2, IL6, HAND2, TNFRSF10D, MTSS2, ZC3HAV1, KCTD20, STK4, CCNL1, NOTCH2, FOSL1, CD83, OGFR, IFIT1, CCL7, DTX3L, EHD1, CCDC28B, ADGRL2, ADARB1, COL13A1, EFHD2, TAP1, FZD4, KLHDC8B, TNS2, UACA, SFRP1, BTG3, B4GALT5, SHB, PPIF, NFKBIB, DIXDC1, RAB27B, DAB2IP, PDGFRA, EPSTI1, SIX5, SLIT2, PTGS1, FHL1, RGS20, ANKRD1, GDF5, DENND5A, IFNGR2, AJUBA, WWC1, BST2, ST3GAL1, RNF19B, LMOD1, DIRAS1, IKBKE, STAT2, OAS2, EGFR, DRAM1, PTGFR, IL1B, LACC1, RNF31, P3H2, MRGPRF, B4GALT1, PTX3, RELB, SEMA3C, DIPK1A, TDRD7, SOX12, DNAJA1, TRIM56, BCL7A, TRIM47, NRG1, NUDT11, OAS3, SH3RF1, FBXL6, CPA4, ARHGEF28, CXCL3, WBP1L, HIVEP2, JUNB, ACTA1, TRAF3, TLR3, ST3GAL4, F2RL2, ZNF697, BIRC2, TNS1, HLA-F, SLC43A2, TNFAIP2, TMEM158, KANK2, FZD2, HAS2, GSDMD, PLPPR4, ZNF710, BTN3A3, ICAM1, GAK, CEBPD, UBE2L6, RGL1, H1-10, PARP10, CSF1, KCNJ8, DYSF, COLGALT2, UBE2J2, CALHM2, MPZL1, DAPK1, PARP12, S100A3, TRAF1, ROBO1, KIRREL1, ARHGAP10, TNIP2, SASH1, SLC4A4, IL6ST, OAS1, SLC8A1, KLF4, TRIM22, TMEM132A, ZFP91, ARID5B, VSIR, DDIT4, MKNK2, BPGM, CD248, GRK5, GALM, MAP2, ARHGEF40, SLC30A7, SAMD4A, ANGPTL2, ACSL3, MLPH, TYK2, TRIM25, TNFAIP6, RGS3, NKX2-3, PDGFRB, CDV3, HIPK2, CEP250, PDCD1LG2, GCH1, IFNAR1, STAT5A, S100A10, OTUD4, ARHGEF17, ADAMTS14, CHRM2, DUSP6, LDLRAP1, TIFA, CTHRC1, ISG15, LRRN3, IRAK2, DES, AK5, BATF3, BIRC3, MLKL, DKK1, MOV10, MSC, NHERF2, SLC7A14, IRF2, BMP2, TNFAIP3, MID1, TNFRSF1B, NAV3, NFKBIA, VPS37C, TUBA4A, FST, INSIG1, TRIB2, SAMD9, FRMD5, IL4R, COL5A3, ZNFX1, TNFRSF11B, PRKCA, IFI35, ZC3H7B, MORC3, PLSCR1, EDN1, UXS1, TGM2, BAG2, NAP1L3, CXCL8, POU2F2, LMO7, PSMB10, SMAP2, GBP1, SERPINB8, FGD4, KCNE4, PLK2, FYN, XAF1, IFI44L, SDCBP, ARMC9, PARP9, IRF2BP2, NUAK2, LYRM4, SLC41A2, SP110, FBRS, APOBEC3G, RRAD, PHF11, SH3PXD2B, EIF2AK2, CSDC2, OPTN, ZNF219, PLK3, SRGN, BMAL2, VEGFA, RNF145, LHFPL6, PDZRN3, IFI44, PEG10, PHLDA1, EREG, PALM2AKAP2, IFI6, ZNF503, TAPBP, MYH10, PRKAG2, IFIT5, CSF2, HINT3, LRRC2, AMPD3, TMOD2, DSE, PPP3CC, KLF9, APOL6, LOXL4, CYP1B1, UBL3, CLDN1, SYTL2, ABHD4, AHNAK2, ZSWIM6, KRT19, GADD45A, MTSS1, SPSB1, HLA-A, DAAM2, NIPAL3, OGFRL1, SPEG, FLVCR2, NFKB1, SLC2A6, IRF7, POSTN, PTPN12, HEYL, NES, TJP2, OXTR, BTN2A2, RGS4, THEMIS2, NR2F2, PHLPP1, WTAP, UPP1, ZMIZ2, HFE, COXFA4L3, SEMA7A, TAP2, FAM180A, PKP1, SAMHD1, CASP4, NEK6, SQOR, CAVIN2, TXNIP, PSME2, TREX1, NPAS2, GATA6, GRB10, S1PR3, HECW2, F2R, ADCY9, KAZN, NUB1, IER3, DNER, RHOBTB3, CFLAR, MYO1E, NMI, TRIM16, ABHD5, ADM, BDKRB1, INKA2, WARS1, SHFL, SH3BP4, PLCD3, CEMIP, LBH, TNNC2, ENO3, MT2A, NAV1, TNIP1, HOXB2, PATL1, NPR3, TUBB3, RASA2, VEGFC, SLC7A5, MAP2K2, EIF1B, SERINC5, RASSF4, IFIH1, RSPO3, CFB, SOD2, SH3D19, VCAM1, TGIF1, C1QTNF1, TNC, MEGF9, FHOD3, NEFL, IRF1, FLT3LG, ATF3, NEXN, KLF3, SELENOM, FAM111A, PAPPA, NET1, LPXN, NAMPT, BCL3, SLC25A28, AQP1, C11orf96, CACHD1, RIPK2, TSLP, TRIM21, DNAJB9, MX1, PLA2G4A, KIT, NFKBIE, IL15, PANX1, RNF213, CNTNAP1, SFR1, LMO4, TFPI2, BASP1, CHST2, APOL2, NFATC4, CMKLR2, DSP, FLNB, RFTN1, TUFT1, TRIP10, TMEM35A, CD82, PDLIM4, CYLD, ST3GAL6, PSME1, DTX4, DUSP4, PRAG1, CYTIP, CRISPLD2, KCTD11, PML, IRAG1, PPP1R3C, LOX, INHBA, SLC20A2, FMNL3, C17orf58, ATP2B1, MYL11, IRF9, BHLHE41, STARD13, IFNAR2, DDX60L, BID, MTCL2, EGR1, NAV2, WDFY1, PARP14, AHR, SLC15A3, RFX5, CALHM5, TACC2, SQSTM1, ISOC1, ETS1, MICAL3, TRIM14, SLC35F5, HOXB4, SUSD6, HERC6, PIGV, SLC7A11, CD44, RIN1, MAP3K5, C1orf198, MARCHF3, ADRB2, PID1, PRKCD, SERPINE2, FHOD1, APBA3, CDK18, PIM3, FGF2, CEBPB, IFI27, FAM110A, ADAMTS1, USP18, OSMR, CCL2, ZNF469, AGRN, GBP2, CKM, MOB3C, SLC11A2, TLNRD1, SLC38A2, HLA-B, LAP3, MCTP1, JCAD, DOCK11, OSR1, LIF, OSBPL1A, MYOCD, IFIT3, PNPLA3, LRP11, TRAF2, PLOD2, ADAR, RAP2B, SDF2L1, CEP350, NINJ1, SMPD2, DTX2, CXXC5, NRP2, LRIG1, KANK1, MMP1, DAGLB, SLC35G1, BCAR3, ERAP2, MEST, BTN3A1, NOCT, TBC1D2, TNFAIP8, CLIP2, TRIM37, THBS1, BAMBI, RNF141, GBP3, MYD88, TM4SF1, FAM107B, IFIT2, CAMK2D, CERK, PLEKHA4, ATP8B1, IL7R, NEFM, A4GALT, CORO2B, NNMT, APPL2, SLFN11, AKR1B1, CFH, SAT1, SERPINB2, MAFF, RIGI, PTGS2, PTPRK, BMPER, DUSP5, IFFO1

Column: 41467_2023_42178_MOESM9_ESM.xlsx-Fig_4k-FPKM_log2FC_compared_to_Veh
Caption: Source Data
Genes (188): ERAP2, IFI35, APOBEC3G, MAP3K5, UBE2L6, DUSP6, LYRM4, BTG3, ATP2B1, SLC2A6, TRIM56, TNIP2, ZFP91, HAS2, BMAL2, SLC30A7, LAP3, IRF7, CNTNAP1, ADM, SRGN, OAS3, RGS20, SLC11A2, CASP4, SIX5, NRP2, EHD1, PLA2G4A, NPAS2, SLC4A4, PHLDA1, VEGFA, FBRS, SLC15A3, TDRD7, HECW2, TREX1, VEGFC, BIRC2, SMPD2, FOSL1, NFKBIB, PID1, FMNL3, TAP1, PTPN12, IFI44L, APBA3, TAPBP, GAK, NAV3, BCL7A, LHFPL6, ZC3H7B, ZC3HAV1, SLC25A28, APOL6, STAT2, HELZ2, TIFA, BMPER, RFTN1, IFIT5, IL1B, LIF, TRIM22, ISOC1, ZNF710, OAS2, TRIM21, RAB27B, PML, FBXL6, NAV2, SLC35G1, NRG1, IFNAR1, IFI44, IL4R, SAMHD1, PHF11, MSC, SP110, RNF31, FST, PSME1, BTN3A3, GATA6, SAMD9L, KIRREL1, CEBPB, MOB3C, IFIT3, PSME2, ZNF469, TRAF3, C17orf58, ADGRL2, CEP350, VPS37C, TNFRSF1B, PLK3, FLT3LG, TLR3, UPP1, MYOCD, FGF2, PRKCD, HIPK2, TLNRD1, UBE2J2, TYK2, CFH, PTGS2, USP18, NFATC4, HINT3, MOV10, EREG, EIF1B, IKBKE, PDCD1LG2, IFNGR2, PIGV, STARD13, PAPPA, NNMT, TFPI2, TSLP, GSDMD, PPP3CC, PPIF, CFLAR, TRIM47, XAF1, SLC43A2, FAM111A, LOX, SQOR, LPXN, SERPINB8, PLEKHA4, CTHRC1, RNF213, C1QTNF1, CSF2, ABR, SMAP2, PATL1, FAM110A, ARHGEF40, BHLHE41, IL6, GBP3, PARP9, RSPO3, OTUD4, SDF2L1, TNIP1, FNDC3B, ISG15, WARS1, TNFRSF11B, PSMB10, CCL2, BID, EIF2AK2, IFI27, MLKL, NMI, BMP2, DTX3L, MTSS1, WDFY1, MAFF, MYD88, ADAMTS1, PARP10, RNF145, POU2F2, DNAJB9, MX1, COL5A3, IRF9, CYLD, IL7R, WTAP

Column: 41467_2023_42178_MOESM9_ESM.xlsx-Fig_4m-Expression_relative_to_Veh
Caption: Source Data
Genes (6): LIF, EREG, VEGFC, FOSL1, HAS2, CCL2
